Paper: PMC5584218
Gene lists read by software from the paper's tables and supplementary files (Rummagene). Names were converted to human gene symbols, whatever the organism studied; row order is not kept.

Column: oncotarget-08-50930-s005.docx-0-Mutation_type
Caption: 4853 and 5791 and a C-terminal degenerate ERCC4-like domain (Figure 1, Table 2 & **Supplementary Table 6**)
Genes (11): APEX1, APLF, APTX, EME1, FANCL, MAD2L2, PARP2, PARP3, POLN, RAD54L, SMUG1

Column: oncotarget-08-50930.nxml--Gene
Caption: mutation in at least one HGSOC case in exome sequencing data from TCGA analysis: (**2**)  Frequency of somatic and germline mutations in 12 candidate susceptibility genes in 412 high-grade serous ovarian cancer cases from TCGA and germline mutations in up to 4,508 ovarian cancer cases and 3,368 controlsMutationaN (%)APEX1EME1FANCLMAD2L2PARP3POLNRAD54LSMUG1APLFAPTXFANCMPARP2
Genes (12): APEX1, APLF, APTX, EME1, FANCL, FANCM, MAD2L2, PARP2, PARP3, POLN, RAD54L, SMUG1
